Paper: PMC13604169
Gene lists read by software from the paper's tables and supplementary files (Rummagene). Names were converted to human gene symbols, whatever the organism studied; row order is not kept.

Column: v1.xml-Table_4-Target
Genes (5): RELA PTGS2 TNF IKBKB MMP9
